Paper: PMC3217937 (part 11 of 20)
Source: Rummagene, which extracts columns of genes from supplementary tables. Genes are given as human symbols even where the study used another organism, and not in the table's order.

Column: 1756-0500-4-471-S5.XLS-sourceBatch660110-Gastric_tumor_metastatis_vs_not_Chen_X_et_al
Caption: In the total of 7**5**  Additional file 5Table S4. 72 differentially expressed gene sets  Click here for file
Genes (2385): AAK1 AARSD1 ABCA5 ABCA7 ABCB1 ABCB7 ABCD4 ABCG2 ABCG5 ABHD10 ABHD14A ABHD17B ABHD18 ABHD3 ABI3BP ACACB ACAD10 ACAD8 ACADL ACBD3 ACCS ACD ACHE ACIN1 ACKR3 ACOX1 ACP3 ACSL6 ACVR1 ACYP1 ADA2 ADAM22 ADAM28 ADAM30 ADAMTS14 ADAMTS18 ADAP2 ADAT2 ADCY10 ADD1 ADD3 ADGRF3 ADGRG1 ADGRL3 ADHFE1 ADIPOQ ADNP ADNP2 ADO ADRA1D ADRB1 ADSS2 AEBP2 AFDN AFM AGAP1 AGBL5 AGFG1 AGO4 AGPAT1 AGPS AGTPBP1 AHCTF1 AHCYL1 AHDC1 AHI1 AIDA AK4 AK7 AKAP9 AKIRIN2 AKNA AKR1E2 AKT2 ALDH3B2 ALDH5A1 ALG13 ALKBH7 ALOX5AP ALPK1 AMMECR1 AMOTL2 AMPH AMT AMY2B ANAPC7 ANGEL2 ANGPT2 ANK2 ANK3 ANKHD1 ANKLE2 ANKRD18A ANKRD31 ANKRD36 ANKRD39 ANKRD44 ANKRD50 ANKRD55 ANKZF1 ANO4 ANO5 ANO6 ANTXR1 ANXA1 ANXA2 AOAH AOX1 AP3M1 AP4S1 APH1B API5 APOA4 APOBEC3D APOC1 APOC4 APOOL AQP5 ARGLU1 ARHGAP1 ARHGAP25 ARHGAP30 ARHGAP32 ARHGAP45 ARHGDIB ARHGEF1 ARHGEF17 ARHGEF37 ARHGEF39 ARHGEF6 ARHGEF9 ARID1B ARID2 ARID4A ARID4B ARID5A ARK2N ARL1 ARL10 ARL13A ARL13B ARL15 ARL5A ARL6IP6 ARMCX2 ARMCX3 ARNT ARPC4 ARSA ART4 ASB7 ASCC3 ASCL1 ASH1L ASIC3 ASPH ATAD2B ATE1 ATG10 ATG12 ATG14 ATG16L1 ATG16L2 ATG2B ATL3 ATM ATP2B1 ATP5ME ATP6V0A2 ATP6V0A4 ATP7A ATP8A1 ATP8A2 ATPSCKMT ATXN1 ATXN3 ATXN7 ATXN7L1 AVPR1A AWAT2 AXIN2 AZI2 B2M B3GAT2 B4GALT1 BAAT BACC1 BACH2 BANF2 BARD1 BAZ1A BBIP1 BBS9 BBX BCL11A BCL2 BCL6 BCL7A BCLAF3 BDNF BEND3 BFAR BIRC3 BIRC6 BIVM BLCAP BLNK BLTP2 BLTP3B BMERB1 BMP2K BMP4 BMP7 BMP8B BOLA2 BOLL BPNT2 BPTF BRCA2 BRCC3 BRD7 BRF1 BRI3BP BRSK2 BRWD1 BRWD3 BSDC1 BSND BTBD17 BTC BTG1 BTG2 BTN2A1 BTN2A2 C11orf65 C12orf60 C18orf54 C1QTNF1 C1orf105 C1orf87 C20orf203 C5orf24 C5orf58 C6orf118 C9orf85 CAB39L CABIN1 CACNA1E CACYBP CADM3 CAMK2D CAMK2N1 CAMKMT CAMSAP1 CAMTA2 CAPN7 CAPRIN1 CAPS CAPZA1 CARD14 CARD8 CARTPT CASP3 CASP8AP2 CASQ1 CASR CAV1 CBFB CBX5 CCDC124 CCDC127 CCDC137 CCDC14 CCDC159 CCDC169 CCDC174 CCDC191 CCDC198 CCDC22 CCDC27 CCDC34 CCDC47 CCDC7 CCDC88A CCER1 CCL19 CCM2 CCN1 CCN2 CCN5 CCNA2 CCNC CCNG2 CCNJ CCR6 CCRL2 CCSAP CD163L1 CD180 CD19 CD1C CD1D CD22 CD247 CD300LG CD302 CD36 CD37 CD38 CD44 CD47 CD48 CD5 CD52 CD53 CD5L CD79A CD79B CD84 CD8A CDADC1 CDC14A CDC25A CDC25B CDC40 CDC42EP3 CDC42SE2 CDC6 CDC7 CDCA3 CDH24 CDH8 CDHR3 CDIN1 CDK12 CDK13 CDK16 CDK19 CDK9 CDKL5 CDKN1A CDKN1B CDKN2B CDKN3 CDR2 CEACAM19 CELA3B CELF3 CELF4 CELF5 CENATAC CEP120 CEP152 CEP170 CEP192 CEP250 CEP290 CEP350 CEP55 CEP83 CEP85L CEP97 CEPT1 CERT1 CES4A CETP CFAP61 CFAP92 CFC1 CFP CGRRF1 CHD1 CHD4 CHD5 CHD9 CHEK1 CHI3L1 CHIC2 CHKB CHPT1 CHRM2 CHRNA4 CHRNB2 CHST12 CHTOP CIBAR1 CIRSR CLASP2 CLCN5 CLCN7 CLDN18 CLDN8 CLDND1 CLEC16A CLEC2D CLEC4M CLIC2 CLIC3 CLK2 CLK4 CLMN CLMP CLN8 CLPS CLSPN CLTC CMKLR1 CMTR1 CNDP2 CNIH1 CNKSR3 CNN1 CNN3 CNOT2 CNST CNTFR CNTN2 CNTRL COA1 COBL COBLL1 COG3 COG5 COG7 COL1A2 COL3A1 COL4A1 COL4A4 COL5A2 COL7A1 COL8A1 COMMD10 COPA COPG2 COPS2 COPS7A COPZ2 COQ10A COQ2 COQ8A CORO2A COX20 COX7A2 CPAP CPEB4 CPM CPNE1 CPNE6 CPSF1 CPSF6 CPT1A CPT1B CR1L CR2 CRACR2A CRADD CRAMP1 CRBN CREB3L2 CREBBP CREBZF CRHBP CRISPLD1 CRLS1 CRYM CSAD CSGALNACT1 CSGALNACT2 CSNK1G3 CSPG5 CSPP1 CST7 CSTA CSTF2T CSTF3 CSTPP1 CTBP1 CTDP1 CTH CTNNA1 CTNNA2 CTNND2 CTSB CTSC CTSZ CUL4B CUL5 CXCL1 CXCL9 CXCR6 CXorf65 CYB561D2 CYB5R5 CYBB CYCS CYFIP2 CYGB CYLD CYP2J2 CYP3A5 CYP4F3 CYP4Z1 CYTIP DAB2 DAZAP1 DAZAP2 DBF4B DBR1 DBT DCAF12 DCAF12L1 DCAF5 DCK DCLRE1A DCLRE1C DCP1A DCUN1D2 DDAH1 DDHD1 DDX21 DDX24 DDX28 DDX3Y DDX55 DDX6 DENND1A DENND1B DENND1C DENND3 DENND4B DENND5B DEPTOR DERL3 DGKE DGKI DGKZ DHDDS DHDH DHRS13 DHX38 DIAPH1 DIDO1 DIS3L DKK3 DLD DLG2 DLG3 DLG4 DLGAP1 DMAC1 DMTF1 DMXL1 DMXL2 DNAAF2 DNAH11 DNAJA4 DNAJC11 DNAJC27 DNAJC3 DNAJC4 DNHD1 DNMT3A DOCK10 DOCK2 DOCK7 DOCK8 DOCK9 DPH5 DPP8 DPPA2 DPY19L2 DR1 DRC8 DRICH1 DROSHA DTD2 DTWD1 DTX4 DUOXA2 DUSP12 DUSP2 DUSP7 DUSP8 DYM DYNLT3 DYRK1A DYRK1B DYRK4 DYSF DZIP3 E2F5 EAF2 EBF1 EBF2 ECHDC2 ECM1 ECPAS EDDM3A EDN3 EEF1AKMT3 EEF2 EEFSEC EEIG1 EFCAB13 EFHC1 EGFLAM EGLN2 EHD2 EIF1 EIF1B EIF2AK2 EIF2B1 EIF2S3 EIF3A EIF3F EIF4A1 EIF4A2 EIF4B EIF4ENIF1 EIF5A EIF5AL1 ELF1 ELF4 ELMO1 ELMOD3 ELOVL5 ELP1 ELP4 EMB EML4 EN2 ENKUR ENOX2 ENPP2 ENSA ENTR1 EOLA1 EOMES EPB41L2 EPC1 EPDR1 EPN2 EPRS1 EPS15L1 EPS8L1 ERAP2 ERC1 ERCC1 ERCC6 ERCC6L2 ERF ERI2 ERMP1 ERP27 ESYT2 ETNK1 ETS2 EVA1B EVI2B EVI5 EVL EXO5 EXOC1 EXOC7 F2RL2 F3 F8A1 FABP4 FABP6 FAF1 FAM110C FAM117B FAM133B FAM167A FAM171B FAM178B FAM184A FAM185A FAM193A FAM234A FAM43A FAN1 FANCA FANCD2 FANCI FANCL FANCM FAR2 FAT2 FBLN1 FBLN2 FBRSL1 FBXL17 FBXL3 FBXO4 FBXO46 FBXW7 FBXW9 FCER2 FCHSD1 FCHSD2 FCMR FCRL3 FCRL5 FCRLA FECH FERMT2 FFAR4 FGB FGFBP1 FGFR2 FGL2 FHL2 FIZ1 FKBP15 FKBP5 FKTN FLACC1 FLI1 FLNB FLNC FLT3LG FLVCR2 FMNL3 FMO2 FNBP1 FNBP4 FNDC3B FNIP1 FOLH1 FOLR3 FOXF1 FOXJ2 FOXN2 FOXO1 FRYL FSIP1 FSTL1 FSTL3 FTSJ1 FUBP1 FUBP3 FUS FUT4 FUT8 FXYD2 FXYD3 FYRD1 G2E3 G3BP2 GAB1 GAB3 GABRB1 GABRB3 GARIN1A GARRE1 GATA4 GATAD1 GBA2 GCA GCH1 GCLM GCNA GCNT2 GCOM1 GCSAM GDAP2 GEMIN5 GEMIN7 GFAP GFM1 GGA2 GGPS1 GHITM GIMAP5 GIMAP6 GIN1 GINM1 GIPC1 GJC1 GKAP1 GLCCI1 GLCE GLS GMDS GMEB2 GNAL GNAS GNAT2 GNAZ GNB4 GNLY GNPAT GNRH1 GOLGA3 GOLGA8A GOLIM4 GOLPH3 GOSR1 GOT1L1 GPALPP1 GPANK1 GPATCH2L GPC6 GPCPD1 GPD2 GPHN GPIHBP1 GPKOW GPM6B GPNMB GPR107 GPR137 GPR137C GPR146 GPR155 GPR18 GPR183 GPR19 GPR34 GPR55 GPR68 GPRC5A GPT GRAMD1A GRAP2 GRB14 GREM1 GRINA GRK2 GRK3 GRK6 GSE1 GSR GTF2A1 GTF2A2 GTF2B GTF2H4 GTF2IRD1 GTPBP1 GTPBP8 GUCA1A GUCY1B1 GXYLT1 GZMA GZMK H2BW2 HACL1 HADHA HAUS3 HAUS5 HBP1 HCRTR1 HDAC2 HECA HECTD4 HELB HELLS HEPACAM2 HERC1 HERC3 HERC6 HEYL HGSNAT HIBCH HIC2 HIPK2 HIRA HIVEP1 HIVEP2 HLA-A HLA-DOA HLA-DOB HLA-DQB1 HLA-DRB1 HLA-F HLCS HMBOX1 HMOX2 HNF4G HNRNPA1 HNRNPA1L2 HNRNPA3 HNRNPH1 HNRNPH3 HNRNPM HNRNPU HNRNPUL1 HOXC4 HP1BP3 HPCA HPS1 HPS4 HPS5 HROB HSF2 HSF4 HSPA8 HSPB7 HTR2B HTRA3 ICAM5 ICOS IDH3A IER3IP1 IFIH1 IFNLR1 IFT140 IGF1 IGFBP3 IGFLR1 IGSF21 IK IKBKB IKZF1 IKZF4 IL11RA IL12A IL16 IL17D IL18R1 IL1B IL21R IL23A IL33 ILF3 IMMT INA ING3 ING5 INPP4A INPP4B INPP5D INPP5E INSIG1 INSL4 INTS1 INTS15 INTS6L IPCEF1 IPO5 IQCH IQSEC1 IQSEC3 IRAG1 IRAK1 IREB2 IRF2BP2 IRF4 IRF8 IRGQ IRX6 ITCH ITFG2 ITGA3 ITGB4 ITGB5 ITIH4 ITM2A ITPK1 ITPR2 ITPRIPL2 ITSN2 IVD JADE2 JAK2 JAKMIP2 JAKMIP3 JAZF1 JCAD JMJD1C JMJD6 JOSD1 KAT5 KAT6A KBTBD2 KBTBD6 KBTBD7 KCMF1 KCNA3 KCNAB3 KCNE1 KCNH8 KCNK3 KCNN4 KCNS1 KCNS2 KCTD4 KCTD5 KDELR2 KDF1 KDM4B KDM4C KEAP1 KHDC1 KIAA0232 KIAA1143 KIAA1958 KIF1A KIF1B KIF26A KIFAP3 KIFBP KIFC3 KIT KITLG KLF1 KLF12 KLF8 KLHDC8A KLHL17 KLHL3 KLHL6 KLHL9 KLK3 KLRB1 KLRC1 KLRC2 KLRK1 KMO KMT2A KNTC1 KPNA6 KPNB1 KRABD5 KRT17 KRT19 KRT73 KRTAP5-7 KRTDAP KSR2 KYAT3 KYNU LACTB LAIR1 LAMC1 LAPTM5 LARP1 LARP1B LARP4B LASP1 LAT LBH LBR LCOR LCP2 LEPROTL1 LGALS13 LGALS3 LGALS8 LGMN LIAS LIG3 LILRA1 LILRB2 LIMD1 LIMD2 LIN7C LINS1 LMAN1L LMO3 LOC728743 LOXL2 LPCAT1 LPIN1 LPP LRATD2 LRCH3 LRFN5 LRIG1 LRIG2 LRP2 LRP3 LRP6 LRP8 LRPPRC LRRC19 LRRC23 LRRC61 LRRC8B LRRTM3 LRTM1 LSM10 LSM14A LSMEM1 LTAP1 LTBP4 LTBR LTC4S LUM LY9 LYSMD3 MAB21L1 MAD1L1 MAF1 MAFB MAG MALSU1 MALT1 MAML3 MAP2K5 MAP3K2 MAP3K20 MAP3K4 MAP4K5 MAP6 MAPKBP1 MARCKS MAST3 MAST4 MATN1 MATN4 MATR3 MAU2 MBD1 MBD2 MBLAC2 MBNL3 MBTPS2 MCAT MCCC1 MCF2 MCM9 MCPH1 MDFIC MDM2 MDM4 MDN1 MED13 MED13L MED14 MED17 MED27 MEGF11 MEPCE METAP2 METTL13 METTL8 MFAP1 MFAP3 MFSD2A MFSD8 MGAT1 MGAT4A MIB1 MICAL3 MICOS10 MICU1 MINDY1 MIS18BP1 MKNK2 MKRN2 MLH3 MLLT6 MLST8 MLXIP MMGT1 MMP1 MMRN2 MNT MORF4L2 MORN4 MOSMO MOSPD2 MPHOSPH10 MPP3 MPPE1 MRAS MRC1 MRC2 MRE11 MRI1 MROH7 MROH8 MRPL17 MRPL23 MRPL28 MRPL55 MRPS26 MRPS30 MRPS35 MRPS5 MRRF MRTFA MS4A1 MS4A4A MS4A6E MS4A7 MSH5 MSL3 MSRB1 MSRB3 MSTO1 MSX2 MTF1 MTF2 MTIF2 MTMR14 MTMR4 MTMR9 MTO1 MTPAP MTX3 MVB12B MX2 MYADM MYBBP1A MYC MYCBP2 MYH11 MYL9 MYLIP MYO15A MYO5A MYO9A MYO9B MYOF MYOT MYRIP N4BP1 N4BP2L1 NAA25 NAA30 NAAA NAB1 NADK2 NAIF1 NAIP NANS NAP1L1 NAP1L4 NAPSA NAV2 NBN NCALD NCAPD3 NCF2 NCKAP1L NCOA2 NCOA5 NCOR2 NDST2 NDUFAB1 NDUFB2 NDUFC1 NDUFS2 NDUFV1 NEDD4L NEK1 NELFB NELL2 NEURL1B NEUROD4 NFASC NFATC1 NFATC2 NFATC2IP NFATC3 NFIB NFIX NFKB2 NFKBID NFRKB NFYB NGFR NHLH1 NHLRC2 NIBAN1 NIN NIT1 NKAPD1 NKTR NLE1 NLGN3 NLRP1 NME6 NNT NOP16 NOP9 NOS1 NOSIP NPC1 NPIPB15 NPIPB3 NPL NR1H3 NR1I3 NR2C1 NR2C2 NR3C1 NRDC NRG2 NRSN2 NRXN1 NSFL1C NSMAF NSMCE3 NSRP1 NSUN2 NSUN3 NSUN7 NT5C2 NTRK2 NUB1 NUBP1 NUCB1 NUCLEOLIN NUDT21 NUDT3 NUF2 NUFIP2 NUP214 NUP42 NUP43 NUP62 NUP98 NUS1 OAS2 OBI1 ODF2L OGA OGFR OGT OLFM1 OLFML1 ORC3 ORC4 ORMDL1 OSBPL10 OSBPL3 OSGEPL1 OTC OTP OTULIN OTULINL OVOL1 OXA1L OXCT1 P2RY10 PABIR2 PABIR3 PACRG PAFAH2 PAK3 PALMD PAN2 PAPOLA PARP12 PARP14 PARVA PASK PATL2 PAX2 PBK PCBP1 PCBP2 PCCA PCDH1 PCNA PCNX1 PCNX3 PCOLCE PCSK6 PCYT1A PDCD10 PDCD4 PDE10A PDE4DIP PDE5A PDE6G PDE7A PDE7B PDE8B PDGFC PDGFRA PDHX PDK1 PDK4 PDLIM7 PDXDC1 PDXK PDYN PDZD8 PEAK1 PELI2 PEX5 PFKP PGAP4 PGC PGLYRP4 PHAF1 PHB2 PHC2 PHF12 PHF20L1 PHF21A PHF8 PHKA1 PHKA2 PHKB PHLDA3 PHLDB2 PHOX2B PHRF1 PHYHIP PHYKPL PIAS2 PIBF1 PIGA PIGB PIGL PIGO PIK3AP1 PIK3CA PIK3IP1 PIKFYVE PILRB PINX1 PIP5K1A PIWIL4 PJA1 PLA2G12B PLA2G6 PLAC8L1 PLAT PLAUR PLB1 PLCB2 PLCH1 PLD3 PLEKHM3 PLG PLOD2 PLPP5 PLPPR1 PLSCR1 PLSCR3 PLXDC1 PLXNA3 PLXNB3 PLXNC1 PM20D2 PMP22 PMS1 PNISR PNLIPRP1 PNLIPRP2 PNOC PNRC1 PNRC2 PODN POLD3 POLDIP3 POLQ POLR2E POLR2J2 POLR3B POLR3E POLR3GL PON3 POPDC1 POR POSTN POU2F1 POU2F2 PPARA PPARG PPEF1 PPHLN1 PPID PPM1A PPM1B PPM1D PPM1K PPM1L PPP1CA PPP1CC PPP1R13B PPP1R16B PPP1R26 PPP1R3E PPP2R2B PPP2R3C PPP2R5C PPP6R1 PPP6R2 PQBP1 PRDM10 PRDM15 PRDM2 PRDM4 PRDX4 PRG2 PRKAG2 PRKAR1B PRKAR2A PRKAR2B PRKCB PRKD1 PRKG2 PRKRA PRKX PRMT3 PRMT9 PRORP PROSER2 PROX1 PRP4K PRPF38B PRPF40A PRPS1 PRPS2 PRR14L PRR3 PRR4 PRRT2 PRSS21 PRSS23 PSEN2 PSG8 PSMC3IP PSMF1 PTCD3 PTGER4 PTGIS PTGR1 PTK2B PTPN4 PTPRB PTPRC PTPRCAP PUM2 PUM3 PUS1 PUS10 PUS7 PVRIG PYM1 QKI QRICH1 QRSL1 RAB11FIP1 RAB12 RAB24 RAB25 RAB27A RAB30 RAB31 RAB39B RAB3C RAB3GAP2 RAB3IP RAB40B RAB4A RAB5IF RAB7B RABGAP1L RAD18 RAD51B RAD51D RADX RAE1 RALGAPA1 RALGAPA2 RALGPS2 RALYL RAMP1 RANBP17 RANGAP1 RAP1GDS1 RAP2A RAPGEF3 RAPGEF4 RASA2 RASGRP1 RASGRP3 RASSF2 RASSF4 RASSF8 RAVER2 RB1CC1 RBAK RBBP5 RBIS RBM14 RBM15 RBM17 RBM18 RBM25 RBM26 RBM3 RBM34 RBM38 RBM39 RBMX RBP4 RBP5 RBPJ RC3H1 RCBTB1 RCCD1 RCHY1 RCOR3 RCSD1 RDH11 REC8 RECQL4 RELCH RESF1 REV1 REX1BD RFPL2 RFWD3 RFX3 RFX5 RFX7 RFXAP RGPD1 RGPD4 RGR RGS13 RGS6 RGS7 RGS7BP RHAG RHCE RHOC RHOH RHOT2 RIC1 RIC3 RIC8A RICTOR RIGI RIIAD1 RILPL2 RIMOC1 RIN1 RIPK1 RIPOR2 RIPPLY1 RITA1 RLIG1 RLIM RMDN1 RMP64 RNASE6 RNF111 RNF123 RNF138 RNF169 RNF175 RNF183 RNF19A RNF216 RNF39 RNF8 RNPC3 ROR2 RORA RPAIN RPAP2 RPGRIP1L RPIA RPL10 RPL15 RPL21 RPL27 RPL27A RPL30 RPL7A RPRD1A RPRD1B RPS14 RPS15A RPS19 RPS4X RPS4Y1 RPS6KA1 RPS6KA3 RPS6KA5 RPS7 RPUSD4 RRAGB RRAGD RREB1 RRM2B RRP8 RSBN1 RSPH14 RSRC2 RTL6 RTN1 RTN4R RTTN RUBCNL RUFY2 RUMY2 RWDD2B RXFP1 RYR2 S100A8 S100A9 SAFB2 SAG SAMHD1 SAMSN1 SAR1A SART3 SAXO4 SBF2 SBNO1 SCAF11 SCAMP5 SCCPDH SCD SCHIP1 SCN3B SCNN1B SDCCAG8 SDF2L1 SEC14L1 SEC14L5 SEC23B SEC31A SEC61A2 SECTM1 SEL1L3 SELE SELENOP SELL SEMA3C SEMA3D SEMA3F SEMA4D SEMA5A SEMA6A SENP6 SERF2 SERINC3 SERINC5 SERPINA12 SERPINA3 SERPINA7 SERPINB6 SERPINB7 SERPINB9 SERPINH1 SETD7 SETX SEZ6 SEZ6L2 SF3A1 SF3B2 SF3B3 SF3B6 SFPQ SFTPA1 SFTPC SFTPD SFXN1 SFXN4 SGMS1 SGSM1 SH2B3 SH2D1A SH2D3C SH3BP1 SHC3 SHISA9 SIAH1 SIK2 SIK3 SIKE1 SIRT1 SIRT2 SKIC8 SKP2 SLAMF1 SLBP SLC10A2 SLC12A7 SLC13A1 SLC14A1 SLC16A3 SLC17A3 SLC18B1 SLC19A2 SLC1A3 SLC20A2 SLC22A10 SLC22A15 SLC22A2 SLC22A25 SLC25A16 SLC25A22 SLC25A29 SLC25A32 SLC25A36 SLC25A38 SLC25A39 SLC25A4 SLC25A40 SLC25A42 SLC25A45 SLC25A48 SLC25A6 SLC26A5 SLC26A6 SLC28A3 SLC2A4RG SLC30A6 SLC35A2 SLC35B3 SLC35B4 SLC35D1 SLC35E2B SLC35E3 SLC36A1 SLC38A1 SLC39A10 SLC40A1 SLC43A1 SLC43A3 SLC45A2 SLC46A1 SLC60A1 SLC66A1 SLC6A19 SLC7A8 SLC9A6 SLCO2B1 SLFN13 SLITRK6 SLTM SMAD4 SMAD9 SMARCAD1 SMC1A SMC5 SMC6 SMCHD1 SMDT1 SMG1 SMG7 SMIM14 SMIM20 SMIM8 SMN2 SMOC2 SNAI1 SNAPC5 SNRNP70 SNRPN SNTA1 SNTB2 SNU13 SNX11 SNX12 SNX29 SOCS1 SOCS2 SOCS5 SORL1 SOS1 SOX6 SOX7 SP100 SP140 SP3 SPACA7 SPAG11A SPAG9 SPATA17 SPATA31C1 SPDYE5 SPEG SPINK2 SPINT2 SPMIP4 SPON1 SPOPL SPRR1B SPTBN1 SPTLC2 SREK1IP1 SRP19 SRR SRRM1 SRSF10 SRSF11 SRSF3 SRSF5 SS18 SSBP2 SSH2 SSR4 SSTR1 SSX2IP ST18 ST3GAL5 ST6GALNAC3 ST8SIA4 STAG2 STAP1 STARD13 STARD7 STAT1 STAT5B STAU1 STAU2 STIM2 STK10 STK17A STK17B STK25 STK26 STK35 STK4 STK40 STMN2 STRADA STRN3 STUM STX17 STX6 STX7 SULF1 SULT1E1 SUN1 SUN2 SUPT20H SUPT6H SV2B SVOPL SYK SYNCRIP SYNDIG1L SYNGR4 SYNJ1 SYNJ2BP SYNM SYNPO2 SYT13 SYT6 SYTL3 SYTL5 TAB1 TAB2 TAB3 TACC1 TACSTD2 TADA1 TAF1 TAF15 TAF1C TAF3 TAF4B TAFA1 TAGLN TAOK2 TAP1 TARS1 TAS2R20 TASOR TASOR2 TASP1 TBC1D15 TBC1D24 TBC1D25 TBC1D4 TBC1D9 TBCE TBCK TBL2 TBX1 TBX15 TBX19 TBX2 TC2N TCAF1 TCERG1 TCF3 TCL1A TDO2 TDRD10 TEAD2 TECRL TELO2 TENT2 TENT4A TERF1 TESC TET3 TFB2M TFCP2 TFDP1 TFDP2 TFDP3 TGDS TGFA TGFB2 TGFB3 TGFBI TGFBR3 TGM7 TGOLN2 TGS1 THADA THAP2 THAP8 THEM4 THEM5 THOC1 THOC2 THOC5 THTPA THUMPD3 THY1 TIA1 TIAL1 TIMM10B TIMM17A TIMM44 TIMP2 TIMP3 TINCR TIPE2 TIPIN TK2 TKT TLK1 TLR10 TLR7 TM2D1 TM4SF1 TM4SF5 TM9SF3 TMC4 TMCC1 TMCO6 TMED7 TMEM100 TMEM106A TMEM108 TMEM121B TMEM126A TMEM130 TMEM131L TMEM132C TMEM144 TMEM158 TMEM167A TMEM170A TMEM175 TMEM184C TMEM231 TMEM243 TMEM260 TMEM270 TMEM273 TMEM38B TMEM39A TMEM59 TMEM72 TMEM97 TMF1 TMLHE TMOD2 TMPRSS2 TMSB4X TMSB4Y TMX3 TNFAIP3 TNFRSF10B TNFRSF14 TNFSF8 TNKS TNKS2 TNNT2 TNP1 TNPO2 TNRC6B TNRC6C TNS1 TOB2 TOLLIP TOMM40 TOP6BL TOR1A TP53BP2 TP53I11 TP53TG3B TPM2 TPR TPRKB TRA2A TRABD TRAF1 TRAF6 TRAK2 TRAPPC12 TRAPPC13 TRAPPC8 TRAPPC9 TREH TRIAP1 TRIM13 TRIM14 TRIM25 TRIM26 TRIM27 TRIM31 TRIM39 TRIM4 TRIM59 TRIM6 TRIM69 TRIM73 TRMT10A TRMT10B TRMT11 TRMT2B TRMT61A TRPV4 TRRAP TRUB1 TSC22D1 TSHZ1 TSKU TSPAN7 TSPAN9 TSPYL4 TSSK1B TTC13 TTC16 TTC17 TTC39B TTL TTLL11 TTLL5 TTN TTYH2 TUB TUBA3C TUBGCP6 TUG1 TULP1 TULP3 TUSC2 TUT7 TWSG1 TXNDC17 TXNIP TYMP TYSND1 UAP1 UBALD1 UBAP2 UBE2B UBE2G1 UBE2H UBE2J1 UBE2R2 UBE3A UBE3B UBE3D UBE4B UBN1 UBN2 UBP1 UBQLN2 UBQLN3 UBR3 UBR4 UBR5 UBXN2B UCHL5 UCP3 UGCG UHRF2 ULK4 UNC93B1 UNG UNK UPF3A UQCC2 UQCRC2 URGCP USH2A USP13 USP15 USP33 USP36 USP38 USP42 USP47 USP5 USP6NL USP7 USP8 USP9X UST UTP14A VAMP4 VARS1 VASH2 VCAN VCX3A VGLL1 VGLL4 VHL VIM VIPR2 VKORC1L1 VMA21 VPREB3 VPS11 VPS13C VPS35L VPS36 VPS39 VPS41 VTI1A VWA8 WARS2 WASHC1 WASHC4 WASL WDCP WDPCP WDR11 WDR26 WDR27 WDR33 WDR35 WDR36 WDR38 WDR7 WDR91 WFDC1 WIPF1 WNT10B WNT4 WNT5A WRN WWTR1 XIAP XPO4 XPO6 XPO7 XRCC3 XRCC5 XRN1 YES1 YIF1B YIPF4 YIPF6 YJEFN3 YLPM1 YPEL2 YPEL3 YTHDC2 YY1 YY1AP1 ZBED4 ZBTB10 ZBTB11 ZBTB20 ZBTB35 ZBTB38 ZBTB4 ZBTB44 ZBTB46 ZC3H11A ZC3H12C ZC3H13 ZC3H14 ZC3H7A ZC3H7B ZC3HAV1L ZCCHC14 ZCCHC18 ZCCHC2 ZCCHC3 ZDHHC14 ZDHHC17 ZDHHC21 ZDHHC23 ZDHHC5 ZEB1 ZEB2 ZER1 ZFAND5 ZFC3H1 ZFHX3 ZFP37 ZFPM1 ZFYVE27 ZG16 ZKSCAN1 ZMAT3 ZMYND8 ZNF106 ZNF132 ZNF135 ZNF148 ZNF165 ZNF174 ZNF182 ZNF184 ZNF197 ZNF202 ZNF207 ZNF214 ZNF233 ZNF235 ZNF236 ZNF24 ZNF250 ZNF26 ZNF268 ZNF273 ZNF280B ZNF280C ZNF284 ZNF3 ZNF30 ZNF317 ZNF318 ZNF32 ZNF326 ZNF335 ZNF337 ZNF33B ZNF37A ZNF384 ZNF385B ZNF395 ZNF397 ZNF404 ZNF408 ZNF432 ZNF451 ZNF473 ZNF503 ZNF526 ZNF530 ZNF544 ZNF552 ZNF558 ZNF594 ZNF616 ZNF621 ZNF629 ZNF644 ZNF646 ZNF652 ZNF662 ZNF672 ZNF678 ZNF691 ZNF7 ZNF70 ZNF706 ZNF71 ZNF718 ZNF74 ZNF75A ZNF75D ZNF76 ZNF770 ZNF773 ZNF800 ZNF81 ZNF814 ZNF827 ZNF830 ZNHIT6 ZRANB2 ZSCAN21 ZSCAN32 ZSWIM6 ZUP1 ZXDC

Column: 1756-0500-4-471-S5.XLS-sourceBatch660110-Gastric_tumor_survival_analysis_Chen_X_et_al
Caption: In the total of 7**5**  Additional file 5Table S4. 72 differentially expressed gene sets  Click here for file
Genes (375): ABCA9 ABCB8 ACSF3 ACVR1 ADCY5 ADGRL3 ADM AGXT ALAS1 ALDH1B1 ALG3 ALG9 ALPK1 ANGPTL1 ANK1 ANO2 ANO4 AQP9 ARL13B ARL6IP5 ARMCX4 ARPC2 ASAH1 ASL ATAD2 ATE1 ATP5MC3 ATP6V0A2 ATP7A ATPSCKMT AWAT2 AXIN2 BAIAP2L1 BBX BCL2A1 BCL2L2 BMP2K BPTF BRF1 BRWD1 C14orf132 C19orf25 C1orf198 C20orf144 C2CD4A C2orf81 C4BPA CA7 CACNA2D4 CADPS CAMTA2 CASQ2 CCDC137 CCDC17 CCDC62 CCNL2 CDC37 CDC42BPA CDC42SE2 CDC6 CDCA7 CDK19 CENPU CFAP107 CFAP91 CHD2 CHFR CHI3L1 CIBAR1 CLN5 CLXN CMBL CMTM7 CNTFR CNTNAP1 COL4A2 COL9A2 COMT COPS2 CPLANE1 CREB3L1 CSPP1 CYBRD1 CYFIP2 DDX28 DEAF1 DHFR DIP2C DOCK10 DPYSL4 DROSHA DSCC1 DUSP16 EBF3 EFNB3 ELMO1 ENOSF1 EPHB1 EVI2B FABP4 FAM120B FAM91A1 FAN1 FASTKD2 FBXL4 FBXO3 FERMT3 FGFR2 FHL2 FKBP11 FNBP1 FOXI1 FPGS FRZB FXYD1 FZD4 GABRA1 GABRA2 GABRP GC GDPD2 GEMIN8 GIT2 GLB1L GM2A GMIP GRB14 GRIA2 GSK3B GSTA3 GSTZ1 GTF2H5 H1-0 HCST HGSNAT HMG20B HMGCS2 HNRNPL HOXC4 HS6ST3 HSPBP1 ICA1L IDH3A IGF1 IGF2 IGFBP5 IKZF1 IMPG1 INA INTS5 INVS IPO13 IQCH IQCK ITGA7 JADE1 KANK3 KANSL1L KCNK3 KCTD20 KISS1 KIT KLHL24 KMT5C KRR1 KRT15 KRT18 KRT32 KRT35 LAMP5 LGALS8 LGALS9 LGR4 LIN7C LMBR1 LPAR1 LRP1B LRP2BP LRP3 MAG MAGI3 MAOA MAP2K2 MARK1 MAST4 MDFIC MED7 MEGF6 MIMS1 MIS12 MMACHC MOB1A MOSMO MRAS MRI1 MS4A8 MTF1 MTFP1 MTMR9 NCBP3 NDUFA1 NDUFV2 NET1 NFASC NFIA NKAP NME5 NOL4 NOTCH1 NOVA1 NSFL1C NSMAF NT5E NTS NUDT3 NUFIP2 NUP210L NXPH1 ODAPH OPCML OSBPL11 OSTM1 PAF1 PAIP2 PARP1 PARP11 PDE12 PDGFD PDS5B PFKL PHTF2 PHYKPL PIP4K2B PKIB PLA2G2A POLDIP3 POLR3H PON2 POU2AF2 PPIP5K1 PPP1R13B PPP2R1B PRELP PRPH2 PSMC6 PSMD1 PTPA PTPRC QTRT2 RAB3C RABGAP1L RAD1 RAPGEF1 RAPGEF2 RASGRP3 RASSF5 RBM26 RBMS3 RBP5 RCBTB2 RERG RETREG2 RGPD4 RGS4 RHCE RHEB RICTOR RIT1 RNF14 RNF216 RNF43 RPE RPH3AL RPP25L RRM2B RTN4R RUNX3 SANBR SBNO1 SCARA5 SCG2 SCUBE2 SEC14L4 SERPINA3 SEZ6 SFTPD SGSM1 SH3GL1 SHROOM1 SIGMAR1 SIL1 SLA SLC10A2 SLC10A7 SLC14A1 SLC23A1 SLC29A4 SLC35B3 SLC43A3 SLC51B SLC6A4 SLC6A5 SLC7A1 SLC7A2 SLITRK3 SNAP25 SNRK SNX27 SOX4 SPAG9 SPAM1 SPATA3 SPECC1 SPOUT1 SRGAP2C SRP72 ST3GAL2 STAT4 STK17A STRAP STRIP1 STX1A SUOX SYT5 SYTL5 TBX15 TBX3 TCHP TEKT1 TGFA TGFBR3 THAP1 THBS3 TICAM2 TMEM175 TMEM230 TMEM47 TNFSF8 TOLLIP TRIM7 TUBB4B TXNL1 TYMS TYRP1 UAP1 UBAP1 UBE2R2 UBE2U UBE2W UBQLN2 USP15 UTP3 VEZT VMO1 VSTM4 WAS WDR38 WDR91 XAF1 XPR1 ZBTB20 ZC2HC1B ZDHHC15 ZDHHC21 ZIC1 ZIC2 ZKSCAN7 ZMAT3 ZMAT5 ZNF320 ZNF414 ZNF512B ZNF544 ZNF664 ZNF83

Column: 1756-0500-4-471-S5.XLS-sourceBatch660110-Head_and_neck_squamous_cell_carcinomas_lymph_node_metastasis_vs_not_Chung_C_H_et_al
Caption: In the total of 7**5**  Additional file 5Table S4. 72 differentially expressed gene sets  Click here for file
Genes (617): ABCB1 ABCC2 ABCC6 ACAP2 ACKR1 ACTL6A ADAMTS3 ADAP2 ADCY7 ADD3 ADGRL3 ADM AGTR1 AIFM1 AIM2 AKAP1 ALCAM ALDH7A1 AMFR AMY2B ANAPC2 ANGPTL2 ANPEP AP2M1 AP2S1 AP3S1 APBA3 APOL3 ARHGAP35 ARHGDIA ARHGEF12 ARHGEF19 ARL4D ARL6IP1 ARVCF ASL ASNS ATF2 ATG14 ATN1 ATOX1 ATP13A3 ATP1B3 ATP23 ATP6V1E2 AURKB B3GAT3 B4GALT6 BACH1 BARX2 BATF BCL2A1 BCL2L1 BCL6B BHMT BMP2K BMP7 BNIP3 BRAP BTN3A1 C17orf75 C2CD5 C5AR1 CA2 CACNB3 CACNG1 CAMK4 CANX CAPG CAPN2 CASP1 CASP4 CCL7 CCN5 CCND1 CCNG2 CCT6A CD1D CD38 CD5L CD74 CD83 CD84 CD9 CDA CDC123 CDC20 CDC42 CDC42EP1 CDC45 CDK7 CDKN1B CDR2 CELSR3 CENPA CEP57 CHRD CHRNA5 CHST10 CHST2 CILP CKS2 CLDN14 CLIC2 CLK2 CLTB CNKSR2 COCH COIL COQ7 COX7A2L CPB1 CPD CPN2 CPS1 CPSF2 CREB3L1 CROT CRY1 CSNK1A1 CSNK1G1 CSNK1G3 CTNNA1 CTRB1 CTSK CX3CL1 CXCL11 CXCL8 CXCL9 CXCR1 CYB5A CYP1A1 CYP27B1 CYTH3 CYTH4 DAAM2 DCUN1D1 DECR1 DEGS1 DEK DENND2B DENND4C DGUOK DNAJA1 DNAJC3 DNMBP DPAGT1 DSC2 DSG1 DUSP14 DUSP16 DYNC2H1 ECE2 ECHS1 ECT2 EDIL3 EEA1 EEF1A1 EFNA3 EFNB2 EGR2 EIF2AK4 EIF2S3 EIF4A2 ELOVL5 ENDOU ENG EOLA1 EREG ERG ERI1 ERLIN2 ETF1 ETHE1 ETS2 ETV6 ETV7 EXOSC7 EXOSC9 EXT1 F2RL1 FAM3A FBP1 FBXO7 FCGR2B FDXR FGFR1 FGL2 FIGNL1 FKBP15 FLNB FOLR2 FOXJ2 FOXM1 FTSJ3 FXYD1 FZD3 FZD7 GAD2 GALK2 GALNT12 GATA3 GCSH GIT2 GLDC GM2A GMPPB GOT1 GPAA1 GPR34 GPR37 GRB10 GRB14 GRIA4 GRIK2 GRN GTF3A GTF3C3 GUK1 GZF1 HACE1 HAUS8 HBZ HCAR2 HCAR3 HCCS HCFC2 HERC4 HGS HIF1A HIGD1A HINT1 HLA-B HLA-DOB HLA-DQA1 HLA-DQB1 HLF HLTF HMGB1 HMGCS1 HOMER1 HPCA HRH1 HSD17B2 HSP90AB1 HSPA1A HSPA5 HTATSF1 HTN1 HTN3 IBTK IDO1 IDS IFI6 IFNAR2 IGF1R IL13RA2 IL18 IL1B IL2RB INPP1 INSIG1 IRAK1 IRAK2 IRS2 ITGA3 ITGB2 ITGB3 ITGB7 JRKL JTB KAT7 KCNJ15 KCNS3 KEAP1 KERA KHNYN KIF1C KIF5A KL KLC1 KLHL18 KLRC1 KNTC1 KRT1 KRT10 KRT16 KRT2 KRT75 LAGE3 LAIR1 LAMA5 LCP2 LDHA LETM1 LGALS7B LIPG LMAN1 LMBRD2 LMO4 LRP11 LRP2 LRSAM1 LTBP1 LUZP1 MAF MAGEA6 MAN1A1 MAN1A2 MAP2K4 MAP3K5 MAP3K7 MAP4K5 MAPK14 MAPK3 MBD1 MBNL2 MCL1 MCM2 MCM3 MCM3AP MCTP2 MED7 MGRN1 MLF2 MLLT6 MMP1 MOGAT2 MPRIP MPZL2 MRC1 MRPL3 MSH3 MSH6 MTMR1 MUC4 MYB MYH11 MYH13 N4BP1 NAPA NCAPD2 NCF2 NCKAP1 NDEL1 NDUFA9 NDUFS8 NECTIN2 NEDD9 NEK3 NEK9 NELL2 NEURL4 NFASC NIT2 NKG7 NLRC5 NME8 NMNAT2 NOTCH2 NOXA1 NPEPPS NR3C2 NR6A1 NRAS NRG1 NSG1 NTRK2 NXT1 OBSCN OLFM4 OSM P2RX7 PA2G4 PANK3 PCBP2 PCDH10 PCDH7 PCSK7 PDIA2 PDIA3 PDLIM5 PELO PHB1 PHB2 PHLDA2 PHTF2 PIAS1 PIM1 PIM2 PITPNB PKD2L1 PKP1 PLCD1 PLCD3 PLD1 PLD2 PLEKHH1 PLEKHM1 PMPCA PNMT PNP POLR1G POLR2H POU6F1 PPFIA1 PPIC PPIF PPP2R1B PPT2 PRB2 PREP PRIM2 PRKACA PRKCI PRNP PROCR PROX1 PRPF40B PRRC2A PRTFDC1 PSCA PSMB7 PSMD6 PSMF1 PTAFR PTEN PTGS1 PTGS2 PTK7 PTPRB PUF60 PYCR1 PYGL RAB35 RAB9A RAD50 RAD51AP1 RAMP3 RARS1 RASSF4 RASSF7 RBM4B REG1B REN REPIN1 RFC4 RFXANK RGS12 RGS14 RGS20 RHEB RIC8A RIPOR2 RNF111 RNF13 RNF14 RNF7 RNH1 RPL13 RPP30 RSRC1 RSU1 RUNDC3A RUNX1 RUSC2 SAXO6 SCAMP1 SCAMP3 SCARF1 SCNN1D SCNN1G SCP2 SEC14L2 SEC23B SEMA3C SEMA6A SEPHS2 SERPINB5 SERPINB8 SET SF3B2 SFT2D2 SFXN1 SHROOM2 SIGMAR1 SIRPA SIVA1 SLA SLC12A4 SLC17A9 SLC1A7 SLC23A2 SLC25A20 SLC25A33 SLC25A44 SLC26A3 SLC26A6 SLC2A13 SLC2A3 SLC31A2 SLC35B1 SLC39A6 SLC75A1 SLC9A5 SLC9A6 SLCO5A1 SMARCC2 SMOC1 SMR3B SMURF2 SNX24 SOCS1 SP110 SPAG1 SPINK7 SPOCD1 SRC SRF SRGAP3 SRP19 STIP1 STMN1 STOML2 STT3B SUCLA2 SUCO SULF2 SUMO3 SUPT7L SYT17 TAF13 TAF7 TBC1D14 TBL1XR1 TBL1Y TBR1 TCF15 TH THUMPD3 TJP2 TM4SF1 TMEM109 TMEM38B TMEM45A TMEM50B TMSB15A TNFSF13 TOP1 TOP2A TP53I11 TREM1 TRIM21 TRIM7 TRIP11 TRPC3 TRPC4AP TRPV1 TSC2 TSC22D1 TSPAN13 TSPAN14 TSPAN3 TSPAN6 TTK TUBA4A TUBB2A TUT7 TWF2 UBA6 UBE2A UBE2L6 UNC13B UNG UPK1A UPK2 USP39 USP8 UVRAG VARS1 VAV3 VBP1 VCP VDAC1 VDR VEZF1 VIP VNN1 VPS13B VPS26C VPS33B VPS39 VPS4B VTN VWDE WDR41 WDR45 WDR59 WDR75 WTAP XAF1 YWHAB ZBTB32 ZBTB39 ZBTB5 ZBTB7B ZNF135 ZNF154 ZNF33A ZNF44 ZNF493 ZNF639 ZNF672 ZNF814 ZP3 ZSCAN16 ZSCAN9
